Source: Rummagene, which extracts columns of genes from supplementary tables. Genes are given as human symbols even where the study used another organism, and not in the table's order.

Genes (685): TANK, SDHC, MEGF9, TMEM176A, RPS18, ARPC4, DDT, TNFAIP8, CLEC10A, CCDC69, ZYX, RPL37, HSPA4, C1QA, MNDA, HBA2, SELENOH, NOL7, DBNL, ALOX5, CCL4, CXCL2, HLA-DQA1, OSCAR, RRAS, CD59, LRRK2, PAK1, CUX1, LAMTOR5, ITGB1BP1, CXCL3, IL6, LGALS3, SCPEP1, FUCA1, ACSL1, PTPN6, CREM, MCTS1, RIPOR2, RNF144B, PPP1R15A, DENND3, JUN, WASF2, NUDT22, THBS1, SAMSN1, TMEM258, AP1S2, HSD17B11, TMEM176B, SLC43A3, CXCL1, CCNL1, UPP1, ZNHIT1, TUBA1A, ADAM10, DYNLL1, HLA-C, GNAI2, LAMTOR4, CTSZ, RPS29, CCL20, PDAP1, AP2M1, UBB, PTPRC, PDCD6, ATP1B3, CD33, RHOA, SCARB2, RAD23B, TMEM205, PTPN1, MS4A7, TREM1, CCRL2, CCNDBP1, EEF1A1, SNX18, CYSTM1, NDUFB1, BCL2A1, NINJ1, NBN, HERPUD1, ELL2, JTB, CFLAR, TMEM59, MYD88, PTPN12, CCR1, PRMT2, HLA-DRB5, SOD2, RNPEPL1, SDC2, UGP2, MSN, INHBA, ZFP36L1, KLF6, HSP90AB1, CPNE1, POLR2J, PHC2, PSMB8, CAPN1, NRGN, TMEM167A, ENY2, EIF3M, SEC11A, MYO1F, VEGFA, NAPRT, NDUFS6, NUMA1, HELZ, HCST, MYO9B, SPCS1, MAPK14, SNX3, NLRP3, HMGB2, NAA38, RPL22L1, RGCC, ANXA5, SRSF9, PLD3, DNAJB6, LGALS1, PDE4DIP, CYRIB, TCIRG1, POLR1D, SLC3A2, IER2, PID1, RPS8, ZFYVE16, S100A12, TSPAN4, DUSP6, BIRC3, PNRC1, MXD1, MT-CO3, STXBP2, C1orf122, BLOC1S2, JUND, RPS4X, WARS1, ACAA1, PCBP1, IFITM3, DECR1, LITAF, GNA15, RPS16, MLEC, HBEGF, USP3, DAPP1, DNAJB1, ARPC5, KHDRBS1, PKN1, CTSB, IL1RN, SMIM26, CYTIP, ACADVL, CAT, PUM1, ACTG1, CTSS, NPC2, RPL37A, FYB1, TNFSF10, FAM204A, SNX10, RGS19, IRF2, SLC75A1, PRELID1, ERP29, MAP1LC3B, SEC63, CDA, BRI3, CD74, SCAND1, TSPO, SIPA1L1, AKR1B1, CAPNS1, SDHB, C1orf162, ECH1, TAMALIN, SSH2, PGLS, NFATC2IP, C1QB, PSMB9, YWHAB, CMTM6, VPS29, LPCAT1, NEDD8, RNH1, ELOC, SERP1, MT-CYB, GADD45GIP1, CYTH4, GLIPR2, SH3BP5, FOLR2, TXN, NDUFS3, ATP5MJ, C11orf58, LILRA2, COXFA4L3, STAB1, FCGRT, MACROH2A1, RPL17, SNX17, CD63, NFKB1, NFKB2, HLA-DRA, CALHM6, SH3BGRL, CTSL, STAT3, DDIT4, SUMO1, PRAM1, HSPE1, ZFP36, DRAP1, MFSD1, MSL1, CREB5, ARHGAP18, ARFGAP3, RPL36A, BOD1L1, SPAG9, GSN, ATP5MF, PSMB1, CAMKK2, ANKRD13D, ZC3H13, MS4A4A, POLK, TIMP1, CIB1, MTIF3, ATP5ME, ASGR1, CPVL, HLA-DMA, TNFRSF14, PPIF, METRNL, RIPK2, ICAM1, IFI35, IL1A, H3-3A, RNF19B, DUSP2, MTPN, FBXL5, SURF1, DOCK8, S100A4, UBE2M, PLK3, RNASET2, NIPSNAP2, ITGAX, PTTG1IP, ALOX5AP, THBD, SLC25A3, RALA, CXCL16, ANXA7, MMP19, CCL3L1, CLNS1A, CAST, LARP7, ARRB2, SNRPB2, GK, IGLL5, SH3GLB1, DUSP4, FOXO3, HSBP1, G6PD, LMNA, IL18, ANKRD28, S100A8, IER3, CHLSN, PNP, MT-ND3, PYCARD, TNFAIP3, UQCRFS1, HMOX1, IFNGR2, CANX, EMP3, RBX1, TGFBI, SQSTM1, GLIPR1, HLA-DPB1, CALM1, MIDN, FTL, TOM1, ST3GAL1, HLA-DRB1, GBP2, SKAP2, ARL6IP4, CD52, TRIB1, TMPO, TMEM179B, ATP5MC2, PSMA4, HSP90AA1, PCMT1, IL1B, POLR2L, CCL3, LCP2, GIMAP7, CASP4, RPS27, BANF1, NUDT16, SUB1, DAB2, HNRNPK, RAB10, SLC16A10, ECHDC1, FTH1, FKBP5, GABARAP, PRDX5, NDUFS2, VPS28, HSPD1, CXCL5, PLA2G7, RPL15, ISG15, RAB7A, CD81, RPN2, S1PR4, CAPZA1, F13A1, MT-ATP6, MX1, GLUL, AOAH, TMBIM6, ATP6V1B2, BTG2, FERMT3, NCOA4, CFP, RCSD1, TMT1A, PYURF, LRP1, LSP1, CHURC1, SYF2, RPS10, MT1X, CSTB, ADAM8, CDC40, OAS1, G0S2, NME3, FCGR2B, BLOC1S1, IKZF1, RHOH, TAGAP, FRAT2, ATP13A3, ANP32B, BASP1, CSK, SMCO4, SAT1, PSME2, LSM10, KIDINS220, GSTP1, PGK1, FLI1, RPS19BP1, AGFG1, S100A9, RAB5IF, SMDT1, WAC, EIF3H, CCNY, MT-ND4L, ADA2, POU2F2, PGAM1, SNRPC, IQGAP2, SLC2A3, MAP3K1, IVNS1ABP, CDV3, VCP, CD300E, NUP214, ANAPC11, CCS, CD300A, VIM, CD46, PILRA, LILRB2, DOK2, GRN, RBP7, CMTM7, SLC25A11, P4HA1, UBXN4, GTF3A, RB1CC1, NDUFA11, TPI1, RESF1, SURF4, SERPINB1, GCA, H3-3B, GLRX, TRAF3IP3, TMA7, ABRACL, MARCKS, IL7R, TNIP1, UBE2J1, PMP22, S100A6, FCGR2A, EPB41L3, ZNF267, TNFRSF1A, STX10, ETS2, EFHD2, RNF7, AQP9, ACTR3, CCND3, INSIG1, RETN, ICAM3, RNMT, TLR2, BAX, PSMA7, PBRM1, PDCD6IP, HK2, GRK2, ARPC3, LSM6, SLC20A1, PLIN2, PPP4R2, MT-ATP8, CLEC12A, ZNF106, RAB13, MIF, HCLS1, LGALS9, MT2A, FOSL2, CTSA, PLEK, PDXK, GAS7, ANXA2, ATP5F1B, FNIP2, PAPOLA, HEBP2, TPM4, ADM, MTCH2, ARID5B, CXCL8, NAMPT, EIF3F, NAP1L1, VCAN, PLCB2, RIN3, TERF2IP, ENO1, ZBTB7A, RAB3D, COTL1, UBE2N, HADHB, ABCA1, GADD45B, FKBP1A, EEF2, CD83, SSR3, PPP1R15B, PTRHD1, FOSB, BLVRB, GTF2A2, GSTK1, DBI, RAC2, THRAP3, CCT5, ERO1A, LGALS2, HBA1, KIAA0930, RPL26, NUDC, POMP, GNAQ, CDKN1A, SIRAL2, RPL4, SYAP1, MRPL20, RAB11FIP1, MAPKAPK3, C1QC, SGK1, TRIR, HLA-DPA1, MAP2K3, SRPRA, MBD2, SNX8, SOCS3, ARL5A, COX5B, TALDO1, ARL4C, ATP6V1F, PPP1R18, C19orf38, PLP2, HSPA5, PTGS2, RPL19, PLAUR, ORMDL1, OSTF1, PFKFB3, GPR183, SPP1, LILRB1, EIF4A3, PDE4B, GAA, TFRC, SHKBP1, MARCKSL1, NDUFAF3, RHOB, PIH1D1, CD44, SNX2, CYFIP1, CLINT1, BNIP3L, ATP5F1A, EIF4G1, CLTA, GGNBP2, SCIMP, CEBPB, UBE2R2, RPS4Y1, NAIP, HSPA1A, EHD1, AZIN1, RNASE1, TXNL4A, PARVG, RAB20, SRRM1, PSME1, SULT1A1, RPS9, GIMAP4, WTAP, LMO2, ATP5PD, PIM3, CFD, PLEKHB2, NFKBIA, CLEC2B, CSTA, MPHOSPH8, ADISSP, RAB27A, TMEM50A, RSRC2, LAP3, PEBP1, NAPA, WAS, SERPINB9, POLE4, ABL2, CD48, PAFAH1B1, HMGN2, NSA2, EREG, SUMO2, EVI2B, FAAP20, MSRB1, SET, ZBED11, PPA1, MTMR14, FGR, EIF4E2, ZFP36L2, FPR1, HSPB1, ARHGDIB, PTP4A2, CCR2, NFKBIZ, NACA
Column: Table_2.doc-0-HBB
Caption: the “FindMarkers” method to identify genes that differed significantly between AAA and normal cells. **Supplementary Table 2**  The “FindMarkers” method was used to identify genes that differed significantly between AAA and normal cells  Click here for additional data file

Genes (17): TRANK1, EGR3, HNRNPH1, CORO7, DAAM2, TNFAIP3, APLP2, OVGP1, CCN1, PTPRB, ZBP1, CLEC5A, HPSE, OSM, HLA-DQB2, STX7, DNM3
Column: Table_5.doc-0-Genes
Caption: Additionally, we then applied a filter (p < 0.05) to obtain DEGs ( **Supplementary Table 5**)  DEGs between large AAA and small AAA samples  Click here for additional data file

Genes (242): GSDMB, DPY19L4, TNFSF10, IL1B, HBD, ADAMTS8, BAZ2B, P2RX7, CENPW, IL2RB, SNAI2, SLC20A2, RNGTT, ARL17A, CXXC5, BIN2, ARRDC5, MRPL41, POMGNT2, DUSP2, DNM1L, GDPD5, BMI1, NMRK1, BNC2, CAPN15, RALGAPA1, GPR137B, STRN3, FIBIN, METTL22, HBG1, CRY1, PLAC8, TMEM216, PLVAP, S100P, KHNYN, KLHL9, PEG3, ADORA3, NIT2, PIEZO1, CST7, SEMA4A, UBLCP1, ZC3H12A, PADI4, UPF3B, PHF21A, SOCS3, PROK2, ARIH2, PHRF1, SELL, EXOSC6, DOLK, PLCH2, CCL3L3, IL18RAP, DVL3, PFKP, EFNB2, PPP3CC, BORCS7, UCKL1, UCP2, OSM, AKAP8, LTB, ZNF296, USP38, MRPL15, PRPF19, ADCY2, BHLHE40, DYSF, IL2RG, CDO1, GFPT2, P3H2, CLEC11A, ATP1A2, VPS26A, MRAS, RIPOR2, CNR1, SESTD1, RAB7B, TUBB1, ACMSD, CEP350, WDR55, ITPRID2, SRPX2, CMBL, TIMP4, IER3, GPX7, UFM1, VGLL3, CXCL8, CD22, RDH10, ATP13A1, DYNC2I1, TWIST1, PKD1, GRSF1, NIBAN3, CXCL1, GPRC5C, GPR4, RAB29, SLC2A3, SOCS2, WFDC1, ACTA1, CBS, ACKR3, MTMR4, HRCT1, SATB1, ANKRD13A, FGFBP2, SPIB, TRANK1, EBPL, TMEM130, IL6, VENTX, ITM2C, TUBB6, AKAP8L, BTG2, MRPS31, AIF1L, MRPL20, SH3PXD2B, GALNT15, GTF2H4, CCR7, PCNX3, TMEM14A, SLC9A9, NDFIP2, NCF1, S100A12, CENPT, DNAJB9, WAS, ZNF791, NUP210, ANAPC4, ZBTB17, RARRES1, SLC24A3, SHC4, MNDA, CYP26B1, SLC36A4, TXNDC15, NAP1L3, AXIN2, PCNT, NCS1, HNRNPH1, MT1M, DIPK2A, OLFML3, CX3CR1, P3H1, TASP1, ARHGEF18, ITGAL, DMAC1, IRF2BP2, C3orf70, ANGPTL6, KDM6B, PDIA4, SLC16A9, LMBR1, ZW10, CXCL5, SHKBP1, PBX3, MRPS17, FXR2, PNKP, LENG8, NPTX2, TBC1D3G, SIK1, HBG2, EPHB4, SYNC, CD7, OS9, RUBCNL, CNTN6, UBL3, CREBRF, SRSF7, TUT7, GBP5, C5orf46, SIGLEC10, DYNLL2, BTF3L4, UGGT2, IRAG2, ITK, MFHAS1, PPP3R1, AOX1, ARL14EP, SPAG5, CHMP5, MYO5A, CLMP, NCF2, G0S2, USP36, PDIA6, CH25H, P2RY8, HSPA6, PRKCQ, ATOSB, CHMP2B, DR1, FCN1, RBPMS2, CSRNP2, TRIB3, BCL11A, CALCOCO2, VKORC1L1, NTRK1, TOGARAM1, TIPE1
Column: Table_4.doc-0-Genes
Caption: (| logFC | > 0.5 and adjusted p < 0.05), we obtained DEGs ( **Supplementary Table 4**)  DEGs between AAA and normal samples  Click here for additional data file

Paper: PMC9234288
